Paper: PMC3310946
Source: Rummagene, which extracts columns of genes from supplementary tables. Genes are given as human symbols even where the study used another organism, and not in the table's order.

Column: v1.xml-Table_4-Gene_region
Genes (5): CXCL12 MIA3 MRAS PHACTR1 WDR12
